Paper: PMC6210218
Source: Rummagene, which extracts columns of genes from supplementary tables. Genes are given as human symbols even where the study used another organism, and not in the table's order.

Column: 138104_1_supp_168372_pbt87m.xlsx-Table_S3_Plasma_proteome-T_Gene_names
Caption: supplemental Fig. S1A, S1B
Genes (133): A1BG, A2M, ADIPOQ, AFM, AGT, AHSG, AMBP, APCS, APOA1, APOA2, APOA4, APOB, APOC1, APOC2, APOC3, APOC4, APOD, APOE, APOF, APOH, APOL1, APOM, ATRN, AZGP1, B2M, BCHE, BTD, C16orf46, C1QA, C1QB, C1QC, C1R, C1RL, C1S, C2, C3, C4A, C4B, C4BPA, C5, C6, C7, C8A, C8B, C8G, C9, CA1, CAMKV, CARD9, CD14, CD44, CFB, CFD, CFH, CFI, CLU, CNDP1, CP, CPB2, CPN1, CPN2, DBH, DNAH9, ECM1, EML5, ERN1, F12, F13A1, F13B, F2, F5, F9, FCN3, FGA, FGB, FGG, FN1, GC, GPLD1, GPX3, HABP2, HBA1, HBB, HBD, HP, HPR, HPX, HRG, IGFALS, IGL, ITIH1, ITIH2, ITIH3, ITIH4, JCHAIN, KLKB1, KNG1, LBP, LCAT, LGALS3BP, LPA, LRG1, LUM, MASP1, MTR, ORM1, ORM2, PGLYRP2, PI16, PLG, PLTP, PON1, PROC, PROS1, RBP4, SELENOP, SERPINA1, SERPINA10, SERPINA3, SERPINA4, SERPINA6, SERPINA7, SERPINC1, SERPIND1, SERPINF1, SERPINF2, SERPING1, TF, TGFBI, TMEM131L, TTR, VTN, ZNF749

Column: 138104_1_supp_168372_pbt87m.xlsx-Table_S4_Cross_Contamination-T_Gene_names
Caption: supplemental Fig. S1A, S1B
Genes (537): A1BG, A2M, AARS1, ACAT1, ACLY, ACTB, ACTBL2, ACTG1, AFM, AGT, AHCY, AHNAK, AHSA1, AHSG, AIMP2, AK2, AKR1A1, ALDH18A1, ALDOA, ALDOC, AMBP, ANP32B, ANP32E, ANXA1, ANXA11, ANXA5, APCS, APEX1, APOA1, APOA2, APOA4, APOB, APOC1, APOC3, APOD, APOE, APOH, APOL1, APOM, APRT, ARHGDIA, ASS1, ATIC, ATL3, ATP5F1A, ATP5F1B, ATP5F1C, ATP5F1D, ATP5PB, ATP5PD, ATP5PO, AZGP1, BAG2, BANF1, BASP1, BRIX1, BSG, BTF3, BZW2, C1QA, C1QBP, C3, C4A, C4B, C4BPA, CACYBP, CALR, CALU, CAND1, CANX, CAP1, CAPRIN1, CAPZA1, CBR1, CBX3, CCT2, CCT3, CCT4, CCT5, CCT6A, CCT7, CCT8, CDC37, CDC42, CFB, CFH, CFI, CFL1, CHMP4A, CHORDC1, CKB, CLIC1, CLNS1A, CLTC, CLU, CMPK1, COPB1, COX5A, CP, CPS1, CS, CSE1L, CTPS1, CTSD, CTTN, CUTA, CYB5B, DAB2, DCTPP1, DDT, DDX21, DDX5, DDX6, DHX15, DHX9, DLAT, DLD, DNAJA1, DNAJA2, DNMT1, DSP, DUT, ECHS1, EEF1B2, EEF1D, EEF1G, EEF2, EFTUD2, EIF1, EIF2S1, EIF2S2, EIF3A, EIF3B, EIF3F, EIF3G, EIF3M, EIF4A3, EIF4B, EIF4G1, EIF4H, EIF5, EIF5B, EIF6, ELAVL1, ENO1, ENSA, EPRS1, ERH, ERP29, ETFA, ETFB, EWSR1, F12, F2, FASN, FAU, FEN1, FGA, FGB, FGG, FH, FKBP1A, FKBP4, FLNB, FN1, FUBP1, G3BP1, G3BP2, G6PD, GANAB, GAPDH, GART, GC, GCN1, GDI2, GLO1, GLRX3, GMPS, GOT2, GPI, GSN, GSTO1, GTPBP4, H1-2, H3C1, H3C15, H4C1, HBB, HDGF, HINT1, HMGB1, HMGN1, HMGN5, HNRNPA0, HNRNPA2B1, HNRNPA3, HNRNPAB, HNRNPC, HNRNPD, HNRNPDL, HNRNPF, HNRNPH3, HNRNPK, HNRNPL, HNRNPM, HNRNPR, HNRNPU, HP, HPRT1, HPX, HRG, HSD17B10, HSP90AA1, HSP90AB1, HSP90B1, HSPA1A, HSPA4, HSPA5, HSPA8, HSPA9, HSPB1, HSPD1, HSPE1, HSPH1, HYOU1, ILF2, ILF3, IMPDH2, IPO5, IPO7, IQGAP1, ITIH1, ITIH2, ITIH4, KARS1, KHDRBS1, KHSRP, KLKB1, KNG1, KPNA2, KPNB1, KRT18, KYNU, LAMP2, LARS1, LDHA, LDHB, LGALS1, LGALS3, LMNA, LMNB1, LPCAT1, LRG1, LRPPRC, LRRC59, LTA4H, LUM, MACROH2A1, MAGED2, MAPRE1, MAT2A, MATR3, MCM3, MCM4, MCM7, MDH2, MIF, MRTO4, MTHFD1, MTPN, MYH9, NACA, NAP1L1, NDUFA5, NHP2, NME1, NOLC1, NONO, NPEPPS, NPM1, NPM3, NQO1, NSUN2, NUCLEOLIN, NUDC, NUDT21, NUDT5, OLA1, ORM1, ORM2, OSTC, P4HB, PA2G4, PABPC1, PAICS, PARK7, PARP1, PCBP1, PCBP2, PCNA, PDCD5, PDCD6, PDIA3, PDIA4, PDIA6, PEBP1, PFAS, PFDN2, PFDN5, PFN1, PGAM1, PGD, PGK1, PGRMC1, PHB1, PHB2, PHGDH, PLA2G4A, PLEC, PLG, PLIN3, PLP2, PLS3, POLR2H, PON1, POR, PPA1, PPIA, PPIB, PRDX1, PRDX2, PRDX3, PRDX4, PRDX5, PRDX6, PRKCSH, PRKDC, PROS1, PSAT1, PSMA1, PSMA2, PSMA4, PSMA5, PSMB1, PSMB2, PSMB3, PSMC2, PSMC3, PSMD11, PSMD12, PSME3, PTBP1, PTGES3, PTMA, RAB10, RAB7A, RACK1, RAN, RANBP1, RBBP4, RBM25, RBP4, RCC1, RCN1, RPL10, RPL10A, RPL11, RPL12, RPL13, RPL14, RPL15, RPL17, RPL18, RPL18A, RPL19, RPL22, RPL23, RPL23A, RPL24, RPL27, RPL27A, RPL29, RPL3, RPL30, RPL36, RPL4, RPL5, RPL6, RPL7, RPL7A, RPL7L1, RPL8, RPL9, RPLP1, RPLP2, RPN1, RPN2, RPS10, RPS12, RPS13, RPS14, RPS15, RPS15A, RPS16, RPS18, RPS19, RPS2, RPS20, RPS21, RPS24, RPS25, RPS28, RPS3, RPS3A, RPS5, RPS6, RPS7, RPS8, RPS9, RSL1D1, RTN3, RTN4, RUVBL1, RUVBL2, S100A11, S100A4, S100A6, SAA4, SDHA, SERBP1, SERPINA1, SERPINA3, SERPINA6, SERPINB5, SERPINC1, SERPIND1, SERPINF2, SERPING1, SET, SF3B3, SFN, SFPQ, SGTA, SIGLEC16, SKP1, SLC1A5, SLC25A5, SLC2A1, SLC3A2, SLC7A5, SND1, SNRNP200, SNRPD1, SNRPD3, SNRPE, SNRPF, SOAT1, SOD1, SOD2, SPR, SPTAN1, SQSTM1, SRM, SRP14, SRP9, SRSF1, SRSF10, SRSF7, SSB, SSBP1, SSR1, SSR4, SSRP1, STIP1, STMN2, SUB1, SUPT16H, SURF4, SYNCRIP, TAGLN2, TALDO1, TARS1, TBCA, TCP1, TF, TFRC, THRAP3, TKT, TMEM109, TMSB10, TMSB4X, TOMM20, TOMM22, TOMM70, TOP2A, TPI1, TPM3, TPT1, TRAP1, TRIM28, TRIP13, TTN, TTR, TUBB, TUBB3, TUBB4A, TUBB4B, TUBB6, TUBB8, TUFM, TXN, TXNRD1, U2AF2, UBA1, UBAP2L, UBE2L3, UGT8, USP5, VBP1, VCL, VCP, VDAC1, VDAC2, VIM, VPS35, VTN, XPO1, XRCC5, XRCC6, YARS1, YBX1, YWHAB, YWHAE, YWHAG, YWHAQ, YWHAZ, ZSWIM9
